Paper: PMC4855823
Source: Rummagene, which extracts columns of genes from supplementary tables. Genes are given as human symbols even where the study used another organism, and not in the table's order.

Column: 12885_2016_Article_2331.nxml--Proteins
Caption: cells and their control My5.LV cells were broken by nitrogen cavitation without any detergent. **1**  Proteins pulled-down with Ni++ − charged beadsCRBNCUL-4BAGO2DDB1CUL-4A
Genes (5): CUL4A, CRBN, DDB1, CUL4B, AGO2
